Gene lists read by software from the paper's tables and supplementary files (Rummagene). Names were converted to human gene symbols, whatever the organism studied; row order is not kept.

Genes (16): CD14 CD19 CD33 CD34 CD36 CD38 CD7 FLT3 FUT4 ITGA2B ITGA6 NGFR PROM1 PTPRC TFRC THY1
Column: mmc1.pdf-1-CD133
Caption: Document S1. Figures S1–S6, Supplemental Results, and Supplemental Experimental Procedures

Paper: PMC3517970
